Source: Rummagene, which extracts columns of genes from supplementary tables. Genes are given as human symbols even where the study used another organism, and not in the table's order.

Genes (1044): ABHD16B, ABR, ACAP3, ACTG1, ACTL10, ACTN4, ACYP2, ADAMTS15, ADAMTSL2, ADAT3, ADCYAP1, ADGRB2, ADI1, ADRM1, ADSS1, AFAP1L1, AFMID, AGBL4, AGMO, AGPAT5, AGT, AGXT, AK9, AKAP8, AKR1C2, AKR1C3, ALDH3A2, ALG12, ALLC, AMIGO2, AMN1, ANG, ANGPT2, ANGPTL2, ANKEF1, ANKRD10, ANKRD39, ANXA2R, AP2S1, AP3D1, APOBEC2, APRT, ARB2A, ARF6, ARHGAP29, ARHGAP42, ARHGAP5, ARHGEF2, ARHGEF7, ARID1A, ARID1B, ARL4A, ARL4C, ARMH1, ARRB1, ARRB2, ARRDC3, ASB15, ASB3, ASCL1, ASF1A, ASIC2, ATG101, ATP5F1D, ATP5MC2, ATP5PD, ATP6V0E1, ATP8B1, ATPAF2, ATPSCKMT, AXIN2, B3GNT5, B9D1, BAALC, BAHCC1, BAIAP2, BAIAP3, BANP, BCKDHA, BCL2, BCL2L1, BCL3, BCL7C, BCOR, BDKRB1, BDKRB2, BHLHE40, BICRA, BIRC5, BLVRA, BMF, BMP2, BPHL, BRAT1, BRCA2, BRICD5, BSND, BTBD19, BTBD3, BTG2, BUB1B, C12orf42, C20orf144, C2CD4A, C3orf18, CA5A, CABLES2, CABP7, CADM1, CADPS2, CAMK1D, CAMKK1, CAPN9, CASD1, CASTOR1, CBARP, CBX2, CBX3, CBX4, CBX5, CBX6, CCDC106, CCDC137, CCDC40, CCDC57, CCDC9B, CCND1, CCND3, CCNL1, CCT5, CCT6A, CD164, CD2AP, CD99L2, CDC25B, CDC42EP3, CDC42EP4, CDC45, CDK10, CDK5R2, CDK9, CDRT4, CDT1, CDV3, CDX2, CEACAM16, CEBPB, CENPV, CEP41, CEP72, CERK, CFAP410, CHAC2, CHD2, CHD6, CHD7, CHMP1A, CHN2, CHRAC1, CHRNA3, CHST11, CHST8, CIAO2A, CIC, CILK1, CISD3, CKLF, CKLF-CMTM1, CKS1B, CLDN5, CLEC16A, CLHC1, CNKSR3, CNOT8, COG4, COL16A1, COL22A1, COLEC11, COMMD3, COMMD3-BMI1, COPS3, CORO1C, COX4I1, CPD, CPLANE2, CPLX2, CPSF3, CREB5, CRELD2, CSF3, CSMD3, CSNK1A1, CSNK1D, CTC1, CTDSP1, CTF1, CTRL, CUEDC1, CUL4A, CXCL2, CXXC5, CYB5D1, CYBC1, CYC1, CYSTM1, DACH1, DAGLA, DBH, DBNDD1, DCTN6, DDC, DDIT4, DDRGK1, DDX11, DDX54, DEDD2, DENND4A, DENND4B, DEXI, DGKZ, DIP2C, DLGAP4, DLL1, DLL3, DLL4, DNMT3A, DOCK5, DPM2, DPM3, DPYSL2, DRC10, DRC4, DUSP1, DUSP10, DUSP4, DUSP6, DYNLT1, DYNLT4, ECEL1, ECH1, EEIG1, EFHC1, EFNA1, EFNA5, EFR3A, EGFR, EGLN3, EHBP1L1, EIF1, EIF3K, EIF4A3, EIPR1, ELAC2, ELAVL4, ELF3, ELL, ELMO1, ELOVL5, EMC8, EML6, EMSY, ENC1, ENDOV, ENO1, ENSA, ENTPD6, EPHA4, EPHX1, ERBB2, ERLEC1, ERLIN2, ETAA1, ETFBKMT, ETS1, ETS2, ETV1, EXOC2, EXOSC5, EXTL3, FAAP100, FADS1, FADS2, FAM120B, FAM131C, FAM135B, FAM167A, FAM174B, FAM174C, FAM178B, FAM47E, FAM89B, FANCA, FARP1, FASTKD5, FAT1, FBRSL1, FBXL15, FBXO25, FBXO9, FGF14, FGF9, FGGY, FGL1, FIG4, FIP1L1, FKBP10, FKBP2, FKBP9, FLCN, FLOT1, FN3KRP, FOS, FOSL2, FOXA1, FOXA2, FOXC1, FOXJ3, FOXK1, FOXN3, FRY, FSCN2, FURIN, FZD1, GAA, GADD45A, GADD45B, GADD45G, GAL3ST3, GAREM1, GATAD2A, GATAD2B, GATD3, GCLC, GDAP1, GEM, GID4, GINS2, GMEB2, GNA12, GNA15, GNB1L, GNG4, GNL3L, GOLGA7B, GOLPH3, GPATCH4, GPC6, GPHN, GPRC5C, GPX4, GRP, GRPEL2, GSE1, GSK3A, GTF2A1, GTSE1, GULP1, HDAC4, HDDC3, HECTD3, HEMK1, HES1, HES6, HEXD, HEXIM2, HEY1, HIF1A, HIVEP2, HMHB1, HMOX1, HNRNPA1, HNRNPA2B1, HNRNPL, HOXB7, HOXB8, HOXB9, HOXD8, HPCAL1, HS6ST1, HSP90B1, HYAL2, ID1, ID2, ID3, IDH2, IER2, IER3, IER5, IER5L, IGF2BP3, IGFBP2, IGFBP5, IGSF21, IKBKB, INF2, ING1, INHBA, INSM1, INTS1, IP6K3, IRF1, IRF2BP2, IRF2BPL, IRS2, ISG15, ISG20L2, ITGB1BP1, ITPA, ITPK1, ITPKB, IZUMO4, JADE1, JADE2, JAG2, JAM3, JAZF1, JMJD8, JPT1, JTB, JUN, JUNB, JUND, KAZALD1, KBTBD2, KCNB2, KCND3, KCNE4, KCNH2, KCNK10, KCNK9, KCTD12, KCTD14, KCTD2, KDM5C, KDM6B, KDM8, KHDC4, KIAA0825, KIF26A, KIF26B, KLF10, KLF13, KLF6, KLF7, KLHDC4, KLHDC8A, KMT5A, KRTAP10-5, KRTCAP2, KXD1, LAMA5, LAPTM5, LARGE2, LBR, LDLRAD4, LFNG, LGALS3BP, LIF, LIFR, LKAAEAR1, LNX2, LPCAT1, LRATD1, LRFN2, LRFN4, LRIG1, LRP5, LRRC10B, LRRC26, LRRC27, LRRC45, LRRC75A, LRRFIP1, LSM12, LSM14A, LSM14B, LSM4, LSM7, LTO1, LZTS2, LZTS3, MAB21L4, MAFF, MAFK, MAML3, MAMSTR, MAN1C1, MAP2K3, MAP3K11, MAP3K12, MAP3K5, MAP4K1, MAP6D1, MAPK7, MAPK8IP1, MAPT, MARCKS, MARK1, MAT2A, MATN1, MATR3, MBP, MBTPS1, MCF2L, MCL1, MCM3AP, MCPH1, MCRIP1, MDC1, MED10, MED9, MEF2D, MEGF11, MEIS1, METTL25B, MFHAS1, MGAT4A, MICAL1, MIDN, MIF, MKKS, MKLN1, MLLT6, MNT, MOB3A, MPG, MPRIP, MRGBP, MRPL28, MRPS12, MRPS23, MSI2, MTMR7, MTRFR, MTSS2, MTTP, MTUS1, MTX1, MYC, MYH9, MYL12A, MYT1, MYT1L, NAA38, NACC2, NAIF1, NALF1, NAV1, NAV2, NAXD, NAXE, NBEA, NCALD, NCAM1, NCOR1, NCOR2, NDRG1, NDUFA11, NDUFAF8, NEBL, NECTIN1, NEURL1B, NFIA, NFKBIA, NFKBIB, NFYA, NIPSNAP2, NKAIN2, NKX2-1, NNMT, NOVA1, NPAS3, NPTX1, NR2F1, NR3C1, NR4A1, NR4A2, NRARP, NRG1, NRM, NRN1, NRP1, NT5M, NTHL1, NTN3, NUAK2, NUP85, OARD1, ODC1, OGFOD2, OGFOD3, OPRL1, OR51D1, ORC6, OSBPL2, OTULINL, OXLD1, P3H4, P4HB, PARVB, PAX9, PBX1, PBX3, PCBP1, PCGF2, PCID2, PCM1, PCNX3, PCSK1, PCSK2, PDE10A, PDE4D, PDGFRA, PDGFRL, PDK4, PDRG1, PDSS2, PDX1, PEDS1, PEDS1-UBE2V1, PEF1, PEG10, PELI2, PEMT, PEPD, PER1, PERP, PEX10, PEX16, PEX5L, PFAS, PFN2, PGAP3, PGM2L1, PHC2, PHLDA1, PIF1, PIGL, PIGP, PIM3, PIPOX, PITPNC1, PITPNM1, PITPNM2, PITX1, PLPP3, PLXNA2, PLXND1, PMAIP1, PMEPA1, PMP22, POLR1D, POU2AF3, POU2F2, PPCS, PPDPFL, PPFIA4, PPP1CA, PPP1CB, PPP1R18, PPP1R27, PPP1R3B, PPP1R9B, PPP6R1, PRCC, PRELID3B, PRKD1, PROX1, PRR14, PRXL2B, PSD, PSMA7, PSMB10, PSMB3, PSMD5, PSME3IP1, PSMG3, PSPH, PTCH1, PTGR3, PTMA, PTP4A3, PTPRH, PTPRU, PURA, PUSL1, PXDN, PXYLP1, PYGB, RAB11A, RAB30, RAB40C, RABGEF1, RAI1, RALYL, RANBP3, RANGAP1, RAP1GAP2, RAPGEF1, RAPGEF5, RARA, RASA3, RASD1, RASSF1, RASSF5, RBCK1, RBFOX2, RBM20, RDH10, RERE, RET, REV3L, REX1BD, RHOB, RICTOR, RIN2, RINL, RITA1, RNASE4, RNASEH1, RNF19A, RNF213, ROBO1, RORA, RORC, RPH3AL, RPL13, RPL22, RPL26, RPL26L1, RPL28, RPL38, RPL7, RPS19BP1, RPS21, RPS27, RPS27A, RPS5, RPS6KB2, RRM2, RSPRY1, RSRP1, RTL10, RTL6, RTN4, RUNX1T1, S100A2, S100A6, SAMD13, SARDH, SARS2, SATB2, SBDS, SBNO2, SC5D, SCAMP4, SCAND3, SCARB2, SCFD2, SCGN, SCLY, SCOC, SEC11C, SEC14L1, SECTM1, SELPLG, SEMA4B, SEMA4C, SEPTIN9, SERPINH1, SERTAD1, SERTAD2, SERTAD3, SERTM1, SETBP1, SF3B2, SF3B3, SGCE, SGSM2, SH2D6, SH3BP4, SH3TC1, SHC1, SHF, SIK1, SIK2, SINHCAF, SIPA1L3, SIRAL2, SIRT2, SIVA1, SIX1, SIX2, SKIDA1, SLC1A5, SLC25A10, SLC25A25, SLC25A45, SLC27A3, SLC29A2, SLC2A11, SLC35G6, SLC36A4, SLC38A10, SLC6A17, SLC6A18, SLC6A6, SLC7A2, SLC7A5, SLC7A6, SLC9A8, SLF1, SLITRK6, SLX4IP, SMAD7, SMG6, SMOC1, SNAI2, SNAP25, SNTG1, SNX1, SOBP, SOCS3, SOX11, SOX12, SOX2, SOX4, SPATA33, SPEN, SPG7, SPPL2B, SPRY4, SPTAN1, SPTB, SPTBN1, SPTBN5, SREBF1, SREBF2, SRL, SRP14, SRR, SRSF1, SS18L1, SSBP3, SSBP4, SSH1, SSTR5, ST18, ST6GAL2, STARD3, STC1, STK24, STK32C, STKLD1, STMN3, STX10, STX16, STXBP5, SUN2, SURF4, SUSD6, SV2B, SVIL, SYBU, SYK, SYT1, SYT13, SYT4, SYT7, SYTL3, TACC2, TAF8, TARBP2, TBC1D10C, TBC1D16, TBC1D22A, TBL1XR1, TBX18, TCEA2, TCF12, TEF, TENT4A, TENT5A, TEPSIN, TERT, TFAP4, TGFA, TGFB2, THAP12, THBS3, THTPA, TIMM50, TIMP2, TK1, TK2, TKT, TLE5, TMC6, TMC8, TMEM106B, TMEM107, TMEM11, TMEM151A, TMEM18, TMEM181, TMEM184A, TMEM235, TMEM238, TMEM250, TMEM53, TMEM61, TMEM63C, TMEM88, TMSB4X, TNFAIP2, TNFRSF19, TNFRSF21, TNRC18, TOB1, TOX, TOX3, TPCN1, TPD52, TPD52L2, TPGS1, TPM1, TPP2, TRAF3IP2, TRAPPC12, TRAPPC9, TRIB1, TRIB2, TRIB3, TRIM16, TRIM27, TRIM46, TRIM55, TRIM67, TRIM8, TRIM9, TRIO, TRMT10A, TRPV2, TSC2, TSC22D1, TSHZ1, TSN, TSPAN11, TSPEAR, TSPYL2, TSR1, TTC19, TTC24, TTC3, TTC39C, TTYH3, TUBB, TUBB2A, TUBB2B, TUBB4B, TUBGCP2, TUSC3, TXN2, TYW1, UBA52, UBAC1, UBB, UBE2D2, UBE2G2, UBE2I, UBE2QL1, UBE2V1, UBL4B, UBOX5, UBR4, UCK2, UCKL1, UFD1, UNC45A, UQCC2, URM1, UROD, USP32, USP36, UVRAG, VAV2, VEZF1, VMAC, VPS13C, VPS35, VSTM2A, VWDE, WDR87, WFIKKN1, WNT4, WNT9A, WSB1, XBP1, XTBD1, YBEY, YIF1A, YWHAG, YWHAQ, YWHAZ, ZAR1L, ZBTB18, ZBTB4, ZBTB40, ZBTB45, ZBTB7B, ZC3H3, ZCCHC2, ZCCHC3, ZEB1, ZFAND2A, ZFAT, ZFHX3, ZFP36L2, ZKSCAN8, ZMAT4, ZMYND12, ZNF184, ZNF205, ZNF213, ZNF251, ZNF337, ZNF511, ZNF516, ZNF526, ZNF608, ZNF622, ZNF689, ZNF696, ZNF703, ZNF706, ZNF747, ZNF778, ZNF79, ZNRD2, ZNRF1, ZNRF2, ZSCAN16, ZSWIM5, ZSWIM7
Column: 41467_2024_50387_MOESM4_ESM.xlsx-SHP77-gene_names

Genes (113): ACTN4, AGR2, ANXA13, ANXA2, ANXA4, APIP, APPL2, ARF6, ARRB1, ATP8B1, BCL3, BHLHE40, CAPN2, CASZ1, CD44, CDH1, CEACAM6, CENPT, CHN2, CLDN4, CMIP, DUSP1, DUSP6, E2F2, EFHC1, EFHD2, EHF, ELF3, EPB41L1, EPHA2, ERLN, ERRFI1, EXT1, FGFR2, FHL2, FLNB, FLOT1, FOS, FTH1, GADD45A, GATA6, GPA33, GRHL2, GSE1, HES1, ID2, ID3, IER2, IER3, IFNLR1, IL20RA, INSIG1, INSM1, IRF2BP2, IRF2BPL, KLF5, KLF6, KPNA7, KRT15, KRT18, KRT19, KRT8, LGALS3, LGALS4, LLGL2, LRATD2, LRRFIP1, MIDEAS, MYC, NEDD9, NHSL3, NUTF2, PCBP1, PDHX, PDXK, PEDS1, PEDS1-UBE2V1, POU2AF3, PPP1R15B, PTMA, RAPGEF5, RFX2, RIN2, RSBN1L, S100A10, SH3PXD2A, SLC2A1, SLC9A1, SMAD3, SMIM5, SOCS6, SPATA2, SPTBN1, STX10, TCP11L2, THAP11, TM4SF1, TMC5, TMEM94, TNS3, TOB1, TPPP3, TRIB1, UBXN10, USP3, VPS37B, WDR11, YWHAZ, ZFP36L2, ZMYND8, ZNF217, ZNF703, ZNF706
Column: 41467_2024_50387_MOESM4_ESM.xlsx-SNU16-gene_names

Genes (448): ABHD11, ABHD16B, ACBD4, ACOT1, ACTL10, ACTMAP, ACTN4, ADAT3, AGR2, AGR3, AHNAK, AKT1, AMN1, AMOTL2, ANAPC2, ANKRD40, ANXA9, APRT, ARF6, ARHGAP27, ARHGAP35, ARHGDIA, ARHGEF17, ARID1A, ARID5B, ARL3, ARRB1, ARRDC1, ARSG, ATP5PD, B4GALT1, BAIAP2, BANP, BAZ2A, BCAS4, BCL2L1, BCL3, BCL6, BCL9L, BCOR, BFSP1, BHLHE40, BLTP2, BOD1, BRAT1, C15orf62, C20orf144, C9orf50, CA12, CABLES1, CANT1, CAP2, CASZ1, CBFA2T3, CBX4, CCDC183, CCND1, CCR7, CD82, CDC42BPG, CDC42EP4, CDCA4, CDH1, CDT1, CDV3, CEACAM16, CELSR1, CERS2, CHD2, CHKA, CIPC, CITED4, CIZ1, CLDN3, CLDN4, CLIC3, CLMB, CNOT12, COX4I1, COX8A, CPEB4, CRIP1, CRIP2, CSK, CTSD, CYSRT1, DAB2IP, DAGLA, DDR1, DEGS2, DLG5, DLX3, DNAJC4, DPM2, DPM3, DSP, DSTN, DYNC2I2, EDN1, EEIG1, EFNA1, EGLN2, EHD1, EHF, EHMT1, EIF1, EIF2B5, ELF3, EMC8, EMP2, ENO1, ENTPD2, EPN3, EPS15L1, ERBB3, ESR1, ETNK2, EVL, FASN, FBRS, FBXL18, FHL2, FKBP2, FLII, FLOT1, FMN1, FOXA1, FOXK2, FOXN1, FRS2, FUT7, G6PC3, GADD45B, GATA3, GATAD2A, GCHFR, GCN1, GET4, GGA1, GINS2, GLUL, GNG11, GOLGA2, GPR37L1, GPRC5C, GRB7, GREB1, GRHL2, GRIK4, GSE1, GSTM5, H1-1, H2AC13, H2AC14, H2AC15, H2AC4, H2AC7, H2BC13, H2BC14, H2BC15, H3C1, H3C10, H3C2, H3C4, H4C1, H4C11, H4C12, H4C2, H4C5, HES1, HEXIM1, HEXIM2, HID1, HK1, HNRNPF, HOXB1, HOXB2, HOXC10, HOXC11, HOXC13, HOXC9, HSD17B1, HSPB1, ID1, ID3, IDH2, IER3, IER5L, IFITM10, IGF1R, IGFBP4, IL6ST, IQCE, IRF2BP2, IRF2BPL, IRX3, IRX5, ITPK1, JADE2, JPH2, JUP, KAZALD1, KCNK2, KCTD15, KCTD2, KCTD3, KCTD6, KDM4B, KIAA0232, KLF10, KLF6, KRT13, KRT15, KRT18, KRT19, KRT36, KRT37, KRT39, KRT7, KRT8, KRT80, LAMA5, LAMTOR1, LASP1, LENEP, LIMK2, LLGL2, LMNA, LMNB2, LRRC26, LRTOMT, LSM12, LUC7L3, MAP3K1, MAP6D1, MARK2, MB21D2, MBTPS1, MCM3AP, MCRIP1, MDC1, MDM2, MDM4, METRNL, MIDEAS, MIEF2, MIEN1, MLPH, MOB2, MPP7, MRPS10, MRPS18B, MSL1, MSX2, MTCL2, MYBL1, MYC, MYH9, MYOF, NAA40, NAALADL2, NAGLU, NAIF1, NAT9, NCAM2, NDOR1, NDST1, NECAB3, NFIA, NFIB, NFIC, NHERF1, NHSL3, NIBAN2, NOTCH1, NPDC1, NR1D1, NR2F2, NRARP, NTMT1, NUDT22, NUMA1, ORMDL3, OSGIN1, P2RY2, P2RY6, P4HB, PAK2, PAK4, PARL, PAXX, PDCD4, PDGFB, PFKFB3, PGCKA1, PGR, PHACTR1, PHF20, PIK3R1, PIP, PIP5KL1, PISD, PLA2G6, PLAAT2, PLAAT4, PLCB3, PLCD3, PLEC, PLEKHF2, PLK2, PLXNB2, PNPO, POLR1G, PPP1R10, PPP1R13L, PPP1R14B, PPP1R15B, PPP1R27, PPP1R9B, PREX1, PRR14, PRR15L, PRX, PTMA, PTP4A2, PTPRJ, PXK, PXN, RAB18, RABEP1, RAC1, RAI1, RBCK1, RBM24, RCC2, RERG, RHOB, RHOF, RNF139, RNF208, RNF224, RPL3, RPLP0, RSAD1, RTN4RL1, RUNX1, S100G, S100P, SATB1, SBNO2, SCAMP4, SCIMP, SEMA3C, SEMA4B, SEPTIN9, SERPINA1, SERPINA6, SERTAD1, SERTAD3, SETD1B, SFXN2, SGK3, SIAH2, SLC15A3, SLC16A3, SLC16A5, SLC16A6, SLC25A25, SLC34A3, SLC38A1, SLC38A12, SLC40A1, SLC50A1, SLC6A6, SLC7A5, SNRPA, SORL1, SOX13, SPATA20, SPDEF, SPINK4, SPINT1, SREBF1, SSNA1, ST3GAL4, ST6GALNAC2, STARD10, STC2, SWI5, SYNGR1, SYT7, SYT8, TBL1XR1, TFAP2A, TFAP2C, TFRC, THBS1, TMEM132A, TMEM203, TMEM268, TMSB4X, TNNI2, TNRC18, TNS2, TNS3, TNS4, TOB1, TPD52L2, TPRN, TRIB3, TRIL, TRIM55, TRIM8, TRPS1, TRPT1, TSPAN15, TTC39A, TUBB, UAP1L1, UGCG, VAV3, VEGFB, VPS37C, WBP1L, WDR26, WEE1, WFIKKN2, WIPI1, WNK1, WWC1, XBP1, YBEY, YY1, ZBTB40, ZBTB42, ZBTB7B, ZC3H4, ZDHHC7, ZFP36L1, ZMIZ1, ZMYND8, ZNF217, ZNF341, ZNF385A, ZNF532, ZNF703, ZNF747, ZNF768
Column: 41467_2024_50387_MOESM4_ESM.xlsx-T47D-gene_names

Genes (754): AAK1, ABCC3, ABHD11, ABHD12, ABHD2, ABITRAM, ABL1, ACACA, ACSS1, ACTA2, ACTG1, ACTL10, ACTN4, ADAM9, ADAMTS1, ADARB1, ADRB1, ADRB2, AFF1, AGAP1, AGAP3, AGPAT3, AKAP8, AKAP8L, ALDH3B2, ALDH4A1, AMD1, AMOTL1, ANKHD1, ANKHD1-EIF4EBP3, ANKRD10, ANP32A, AP1B1, AP1S3, AP3S2, AP5B1, APBB2, APLP2, APMAP, APP, APPL2, AR, ARF6, ARHGAP35, ARHGAP6, ARHGDIA, ARHGEF37, ARHGEF38, ARHGEF7, ARID1A, ARID1B, ARID5B, ARIH2, ARMC12, ARMC6, ARPIN-AP3S2, ARRDC1, ARRDC3, ART3, ART4, ASAP2, ATF7, ATG101, ATL3, ATN1, ATP11B, ATP2A2, ATP2C1, ATP5F1B, ATP5MC2, ATP6V0E2, ATP6V1G1, ATXN2, BACE2, BAD, BAG4, BAG5, BAHCC1, BAIAP2, BANF1, BAZ2A, BBC3, BCAM, BCL2L1, BCL2L13, BCL6, BCOR, BHLHE40, BICRA, BKGD, BLCAP, BMPR1B, BRI3, BTG2, BZW1, C11orf71, C12orf57, C19orf73, C20orf144, C2CD4D, C9orf152, C9orf43, CA12, CABLES1, CACNA1D, CALML5, CAMK2N1, CAMKK2, CAPZA1, CARS2, CARTPT, CAST, CASZ1, CATSPERZ, CBFA2T2, CBR3, CBR4, CBS, CBX4, CCDC183, CCDC40, CCND1, CCNG2, CCNI, CCNL1, CCT8, CD164, CD276, CD9, CDC26, CDC42EP2, CDK19, CDK2AP2, CDKAL1, CDKL1, CDON, CEMIP2, CEP57, CFAP69, CFL1, CGNL1, CHD2, CHD6, CHKA, CHPT1, CHSY1, CIAO2A, CIB1, CKS1B, CLDN4, CLTC, CNOT11, COA8, COBL, COBLL1, COX8A, CPD, CPEB4, CPT1A, CRCP, CRY2, CSNK1A1, CSNK1D, CTBP2, CTDSP2, CTDSPL, CTNNAL1, CTNND1, CUTA, CUX2, CYB5A, DAPK1, DAXX, DCAF13, DCP1B, DDIT4, DDX31, DEGS1, DENR, DGKA, DHRS13, DHRS3, DHRS7, DIP2B, DNAJA4, DNAJC4, DNAJC5, DOP1B, DSN1, DYNLRB1, E2F3, ECH1, ECPAS, EEIG1, EGR1, EHBP1L1, EHF, EHMT1, EIF1AD, EIF2S2, ELF3, ELL, ELL2, ELP1, EMG1, ENO1, ENOX1, ENTPD6, EPB41L4B, ERCC6L2, ERH, ERRFI1, ESRRA, ETF1, EVA1C, EYA3, FAM110B, FAM174B, FAM219B, FAM222A, FAM43A, FAM47E, FAM76B, FAM89B, FAS, FASN, FASTK, FAU, FBXW11, FERMT3, FFAR2, FKBP2, FKBP5, FKRP, FLNB, FLOT2, FN3K, FNIP2, FOXA1, FOXK2, FOXO3, FOXP1, FRMD8, FSTL1, FURIN, FZD4, G6PC3, GAL3ST3, GALNT3, GARRE1, GART, GATA2, GDPGP1, GGCT, GLRX, GNB1, GNB1L, GOLPH3, GOSR1, GPR137, GPR160, GPRIN2, GRHL2, GSK3B, GTF3C4, GUCY1A1, GULP1, H2AC13, H2AC14, H2AJ, H2BC13, H2BC14, H3C10, H4C16, HACD2, HDDC3, HECTD4, HES1, HGD, HIGD1A, HIPK2, HK1, HMGXB3, HNF1B, HNRNPA3, HNRNPF, HNRNPL, HNRNPR, HOMER2, HOXA10, HOXA11, HOXA13, HOXA7, HOXA9, HOXB13, HRC, HSD17B8, HSP90AB1, HSPA8, HSPA9, ID2, ID3, ID4, IDH2, IFNGR2, IFRD1, IGF1R, IGHMBP2, IKBKB, IL10RB, ING1, INO80, INPP5K, IP6K3, IREB2, IRF2BP2, IRF2BPL, IRS2, ITGA6, IWS1, JMJD1C, JUN, JUND, KAT5, KCNK3, KCNK4, KDM4B, KIF16B, KIF5B, KLC2, KLF10, KLF3, KLF4, KLF6, KLF7, KLF9, KMT2E, KMT5A, KMT5B, KRT8, LAMB1, LAMC1, LBR, LEF1, LETM2, LGALS8, LGI1, LIFR, LIG3, LIMA1, LIMCH1, LIMD1, LIMS1, LIN7B, LMCD1, LNX1, LRCH1, LRIG1, LRRFIP1, LRSAM1, LRTOMT, LSM1, LSM12, LTBP3, LTC4S, LUC7L2, MACROD1, MAML3, MAN2A2, MAP3K11, MAP3K12, MAP3K5, MAP3K7CL, MAP4K2, MAPK9, MAPKAPK5, MARCKS, MARK2, MBP, MDH2, MED22, MED26, MED8, MEN1, MESP1, METAP2, MFHAS1, MGAT4B, MGME1, MGST2, MICOS10, MICOS10-NBL1, MIDEAS, MIOS, MKRN1, MLPH, MLXIP, MNT, MNX1, MORC3, MRPL14, MRPL21, MRPL49, MRPL58, MRPL9, MRPS23, MTA2, MTCL2, MTERF4, MTHFS, MUS81, MXD3, MYC, MYH9, MYL12A, MYO10, NAA40, NABP2, NADK, NAIF1, NAPA, NAXD, NCALD, NCOA2, NCOR2, NDUFAF6, NDUFS8, NECAB3, NECTIN2, NEDD4L, NEDD9, NEK8, NET1, NFIA, NFIB, NFU1, NFX1, NGRN, NHLH2, NIBAN2, NKX3-1, NNMT, NPTN, NR4A1, NRIP1, NRP1, NSD3, NSMAF, NSRP1, NUDT22, NUDT8, NUMA1, NUP50, NWD1, OAZ3, OPA3, OR51D1, OR51E2, OTUB1, OVOL1, P4HB, PACS1, PACSIN2, PAWR, PCBP1, PCF11, PCNX3, PCNX4, PDE9A, PDLIM5, PEDS1, PEDS1-UBE2V1, PHB2, PHF1, PHF12, PHF21B, PIGP, PIK3R1, PIM1, PITPNM1, PKNOX1, PLA2G6, PLAAT3, PLAGL2, PLCB3, PLCB4, PLEKHF2, PLEKHH1, PLPP1, PLPP5, PMVK, POFUT1, POLDIP3, POLE3, POLR2M, POU2AF3, PPFIA3, PPFIBP2, PPP1CB, PPP1R14B, PRAC1, PRAC2, PRDM10, PRDX5, PRELID1, PRPF4, PRR7, PRUNE2, PSD3, PTPN3, PTPN6, PTPRJ, PTRH2, PYGM, PYM1, QPCTL, RAB17, RAB20, RAB24, RAB34, RAB8B, RABL6, RAD9A, RAI1, RALGAPA2, RAP1GAP, RASSF3, RBCK1, RBM4, RBM47, RBM7, RDH11, RDH12, REEP3, RERE, REXO2, RFESD, RGMB, RHOBTB3, RHOF, RHOT1, RHPN2, RIN2, RING1, RIPK4, RNF139, RNF19A, RNF41, RORC, RPL12, RPL23A, RPL7A, RPLP1, RPRD1B, RPS10, RPS10-NUDT3, RPS6KA4, RRM2B, RSPH1, RTL10, RTN3, RUNX1, RXRB, SAE1, SART1, SC5D, SCAND3, SCARB1, SCARB2, SCOC, SCYL1, SDC1, SDF2, SEC22C, SELENON, SEMA4B, SEPTIN9, SERTAD2, SERTAD3, SESN3, SETD1B, SETD5, SF1, SF3B2, SGMS1, SH3RF1, SHB, SHC1, SHROOM1, SIPA1L3, SIRAL2, SLC19A1, SLC1A5, SLC25A25, SLC25A32, SLC25A33, SLC25A45, SLC35B2, SLC35E1, SLC36A1, SLC37A1, SLC38A10, SLC39A7, SLC39A9, SMAD7, SMCO4, SMIM13, SMIM7, SNRPB2, SNRPD2, SNX1, SNX5, SON, SORBS2, SOX9, SP3, SPACA6, SPATA20, SPDEF, SPEN, SPINDOC, SPINT2, SPON2, SPRED2, SPTBN1, SQSTM1, SRP9, SRSF7, SSBP3, ST14, ST20-MTHFS, ST7L, STEAP2, STIP1, STKLD1, STRN4, STYXL1, SUGP2, SUPT6H, SURF1, SURF2, SURF4, SYNGAP1, SYNJ2, SYT7, SYVN1, SZT2, TAB2, TACC1, TACC2, TAF15, TAF1D, TAPBP, TARBP2, TBC1D16, TBC1D9B, TBL1XR1, TBPL1, TBX3, TBXAS1, TCEA3, TGIF1, THBS1, THRAP3, THUMPD3, TIGD6, TJP1, TLCD1, TLE3, TM2D2, TM7SF2, TM9SF3, TMC1, TMC5, TMEM141, TMEM151A, TMEM245, TMEM268, TMEM38A, TMEM45B, TMEM63B, TMUB1, TNFSF10, TNRC18, TNS2, TNS3, TOB1, TOMM5, TOP6BL, TP53INP1, TPD52, TPM1, TPM4, TRAF4, TRIB1, TRIB3, TRIM14, TRIO, TRMT112, TRPT1, TSC22D1, TSKU, TTC3, TTI1, TUT1, TYW2, UBE2E1, UBE3C, UBR4, UGCG, UGDH, UMODL1, UNC45A, UPK3A, UQCC2, USP3, USP34, UTRN, VEGFB, VIPR1, VMP1, VPS26C, VTI1B, WDR87, WSB1, XBP1, YIF1A, YWHAZ, YY1, ZBTB10, ZBTB16, ZBTB22, ZBTB7B, ZC3H4, ZC3HAV1, ZFAT, ZFHX3, ZFHX4, ZMYND8, ZNF217, ZNF331, ZNF350, ZNF385A, ZNF385B, ZNF608, ZNF649, ZNF703, ZNF706, ZNF710, ZNF761, ZNF79, ZNHIT2, ZNRD2, ZYX
Column: 41467_2024_50387_MOESM4_ESM.xlsx-VCaP-gene_names

Genes (678): ABCA12, ABHD11, ABHD16B, ABLIM1, ACBD4, ACOT6, ACSF2, ACTL10, ACTN4, ADCY9, ADGRG1, ADSS2, AGR2, AGR3, AHR, AIMP2, AKAP1, ALDH3B1, ALDH3B2, ALDH4A1, ALDOA, AMIGO2, AMOTL2, ANG, ANK3, ANKFN1, ANKMY2, AP2S1, APBB2, APOLD1, ARAP1, ARF6, ARFGEF1, ARFGEF2, ARHGAP35, ARHGDIA, ARHGDIB, ARHGEF2, ARHGEF37, ARID5B, ARL4A, ARMC7, ARRB1, ART4, ASAP3, ATIC, ATN1, ATP1B1, ATP5F1D, ATP5MC2, ATP8B1, B4GALT1, BAG4, BAMBI, BBIP1, BCAM, BCAR1, BCAS1, BCAS4, BCL2L1, BCL3, BCL6, BCL9L, BCOR, BFSP1, BHLHE40, BHLHE41, BICRA, BLVRA, BLVRB, BMF, BRF2, BTG2, BZW2, C12orf57, C15orf62, C19orf33, C20orf144, C2CD4A, C9orf152, CA12, CABLES1, CALM2, CALML5, CAP1, CAPG, CAPN2, CAPN8, CAPN9, CAPZB, CASD1, CASZ1, CATSPERE, CBARP, CBLC, CBX2, CBX3, CBX4, CCDC40, CCDC6, CCDC9B, CCL28, CCND1, CCNG2, CD164, CD46, CD55, CD9, CDC42EP1, CDC42EP4, CDH1, CDK5RAP3, CDKN1A, CDKN1B, CDR2L, CDV3, CEACAM16, CEACAM3, CEBPA, CEBPB, CELSR1, CENPT, CERS6, CHD2, CHD9, CHKA, CHML, CHN2, CHST3, CIRBP, CITED2, CLDN1, CLDN4, CLMN, CLTC, CNNM4, COASY, COG1, COMMD7, COMTD1, CPEB4, CPT1A, CRACR2A, CREB3L4, CRTC2, CSMD3, CSNK1A1, CSNK1D, CTBP2, CTCF, CTDSP1, CTSD, CUEDC1, CXCL17, CXXC5, CYB5A, CYP1B1, CYRIB, DACH1, DAP3, DAZAP1, DDIT4, DEGS1, DEGS2, DGLUCY, DHX15, DNAJB1, DNAJC17, DNAJC5B, DPM3, DSP, DSTN, DUSP10, DUSP16, DUSP4, DUSP5, DYNLRB2, E2F2, ECE1, ECH1, EDARADD, EDN1, EEIG1, EFNA1, EFNA3, EGLN2, EHF, EIF1, EIF4EBP1, ELF3, ELP2, EMG1, EMP2, ENAH, ENC1, ENO1, EPB41L1, EPN3, ERF, ERMP1, ERP27, ERRFI1, ESRP2, ETHE1, ETNK2, ETV6, EVL, FAM120A, FAM120AOS, FAM174B, FAM174C, FAM47E, FASN, FBRS, FBXO32, FEM1B, FGFR1, FKBP14, FLNB, FLOT1, FOSL2, FOXK2, FOXP1, GADD45B, GAMT, GATA3, GATA6, GATAD2A, GCHFR, GCN1, GGA1, GGCT, GLUL, GNA13, GNB1L, GOLPH3, GOLT1A, GPAT4, GPR157, GPR37L1, GPX4, GREB1, GRHL2, GRK2, GSE1, GSG1, GSK3A, GSR, GUCD1, H1-1, H1-2, H2AC11, H2AC12, H2AC13, H2AC14, H2AC15, H2AC4, H2AC7, H2AC8, H2AJ, H2BC11, H2BC12, H2BC13, H2BC14, H2BC15, H2BC3, H3-3A, H3C1, H3C10, H3C2, H3C3, H3C4, H3C6, H4C1, H4C11, H4C12, H4C16, H4C2, H4C5, H4C9, HAPSTR1, HERPUD1, HES1, HEXIM1, HEXIM2, HGD, HHAT, HK1, HMGCS2, HMOX1, HNRNPA2B1, HNRNPF, HNRNPL, HNRNPU, HOXC10, HOXC11, HOXC13, HOXC5, HOXC6, HOXC8, HOXC9, HSD17B2, HSP90AA1, HSPB1, ID1, ID2, ID3, IDH2, IER2, IER3, IER5, IER5L, IFITM10, IGFBP5, IL24, INAVA, INHBB, IRF2BP2, IRF2BPL, IRS1, IRX3, IRX5, ITPK1, ITPRIPL2, JARID2, JMJD6, JTB, JUP, KAT6B, KAZALD1, KCTD15, KCTD3, KDM2A, KHDC4, KIAA0040, KIAA0232, KIAA1217, KITLG, KLF10, KLF3, KLF4, KLF6, KLF9, KMO, KMT5B, KRT15, KRT18, KRT19, KRT7, KRT8, KYNU, LAMTOR1, LARGE1, LDHD, LENEP, LETM2, LGALS8, LGI1, LIMCH1, LIMK2, LITAF, LLGL2, LMNA, LMNB2, LONP2, LRATD2, LRIG1, LRTOMT, LSM1, MAP3K12, MAPKAPK2, MARK1, MAT2A, MAZ, MB, MDM2, MDM4, MECOM, MED13L, MEF2D, MEGF9, METTL23, MFSD11, MGP, MIDEAS, MIDN, MKNK2, MLX, MOB2, MPHOSPH6, MREG, MRPS10, MRPS23, MSX2, MTA3, MTHFD2, MTMR12, MTSS2, MTUS1, MVP, MYC, MYH9, MYL12B, MYOF, N4BP3, NACC1, NANS, NAT9, NCALD, NCOA3, NCOR2, NDST1, NEBL, NECAB3, NECTIN2, NEDD4L, NFIA, NFIB, NHERF1, NHSL3, NIBAN2, NPFF, NPTN, NR2F2, NSD3, NUMA1, NUTF2, NVL, OPN3, OSR2, P4HB, PADI2, PAGR1, PAPSS2, PARD6B, PATZ1, PCED1B, PEDS1, PEDS1-UBE2V1, PGCKA1, PHB2, PHF20, PHLDA3, PIK3R1, PIP5K1A, PISD, PITX1, PKM, PLCD3, PLEKHA8, PLEKHF2, PLEKHG2, PLEKHG6, PLK2, PMEPA1, PMS2, PNPO, POLD4, POLR1G, POLR2E, PPFIA1, PPFIBP2, PPP1R13L, PPP1R15B, PPP1R37, PPP1R9B, PPP2R5A, PPT1, PRDX1, PREX1, PRKCD, PRLR, PRR14, PRR15, PRR15L, PRRT2, PSD3, PTMA, PTP4A2, PTPN14, PTPN6, PXMP4, RAB11FIP1, RAB31, RAD9A, RAI1, RASEF, RBBP8, RBM39, RBM47, RERE, RERG, RGMB, RHOB, RHOD, RHOF, RHOH, RHOV, RHPN2, RIMKLB, RIPOR1, RMND5B, RNASE4, RNF103, RNF139, RNF152, RNF181, RPL13A, RPLP0, RPS11, RSAD1, RTL10, RUNX1, S100A14, S100A16, S100A3, S100A4, S100A5, S100A6, S100G, S100P, SCARB2, SCD, SCNN1A, SCYL3, SDC4, SEMA3C, SEPTIN9, SERP2, SERPINA6, SERTAD2, SERTAD3, SETBP1, SETD1B, SH3BP4, SHB, SHOC2, SIAH2, SIPA1L3, SLC16A5, SLC19A2, SLC1A4, SLC1A5, SLC20A2, SLC22A5, SLC25A29, SLC29A2, SLC2A1, SLC2A10, SLC2A3, SLC38A1, SLC38A12, SLC39A1, SLC39A6, SLC50A1, SLC5A11, SLC7A5, SLC7A6, SMAD7, SMIM14, SNRPD3, SNRPE, SNX27, SOX13, SOX4, SOX9, SP2, SP3, SPATA20, SPDEF, SPECC1L, SPINK4, SPINT2, SPOPL, SPRED2, SPTBN4, SPTLC2, SRGAP1, SRP9, SRSF1, SRSF2, SSH3, ST3GAL1, ST6GALNAC2, STARD10, STK3, STN1, STS, STX10, SULT1A1, SYT12, TARBP2, TARP, TBC1D16, TBL1XR1, TC2N, TCEA3, TEDDM1, TENT5C, TFAP2A, TFAP2B, TFAP2C, TFAP4, TGIF1, THAP11, TLE3, TLE5, TLR5, TMBIM1, TMEM63A, TMEM86A, TNFRSF1A, TNRC18, TNS2, TNS3, TOB1, TOX3, TPD52, TPD52L2, TRAF5, TRIB3, TRIL, TRIM55, TRMT1, TSC22D1, TSC22D3, TSPAN14, TSPAN15, TTC39C, TTF2, TXNRD1, UBE2I, UBE2V1, UGCG, UNC93B1, USP3, USP39, VASP, VAV3, VDAC2, VEGFA, VPS13C, VPS37B, VTCN1, WASF2, WDR26, WDR87, WEE1, WNK1, WWP1, XBP1, YWHAZ, YY1, YY1AP1, ZBTB7B, ZBTB7C, ZC3H4, ZC3H7A, ZDHHC7, ZFP36, ZFP36L1, ZFP36L2, ZFYVE19, ZMIZ1, ZMYND8, ZNF217, ZNF341, ZNF592, ZNF608, ZNF652, ZNF689, ZNF703, ZNF710, ZNF747, ZNF768, ZNF839, ZNFX1, ZNRF2
Column: 41467_2024_50387_MOESM4_ESM.xlsx-ZR751-gene_names

Genes (5): ERBB2, IKZF3, MIEN1, MYC, NFIB
Column: 41467_2024_50387_MOESM6_ESM.xlsx-Figure_5-Figure_5E

Paper: PMC11271278 (part 5 of 5)
